Paper: PMC10028107
Source: Rummagene, which extracts columns of genes from supplementary tables. Genes are given as human symbols even where the study used another organism, and not in the table's order.

Column: CAM4-12-5926-s004.docx-0-Gene
Caption: Biotechnology. The primer sequences of the genes and reaction conditions were provided in Tables **S2**  Table S2  Click here for additional data file
Genes (10): CDKN1B, FAM3C, GAPDH, GIPC2, GLO1, HOOK1, JARID2, NFKB1, NUBPL, YAP1
